Paper: PMC10981808
Gene lists read by software from the paper's tables and supplementary files (Rummagene). Names were converted to human gene symbols, whatever the organism studied; row order is not kept.

Column: 13018_2024_Article_4701.nxml-Table_1-Gene
Genes (9): KDM6B ALB FNDC5 MMP13 TIMP1 CXCL2 EPAS1 UBC SIRT3
